Source: Rummagene, which extracts columns of genes from supplementary tables. Genes are given as human symbols even where the study used another organism, and not in the table's order.

Genes (7): GDA, OASL, S100A12, S100A7A, SERPINB4, TCN1, TMPRSS11D
Column: 12859_2016_Article_1106.nxml--Original_dataset; 12859_2016_Article_1106.nxml--Recovered_dataset_60
Caption: the classifier prediction results were compared with the classifier learned on original datasets (Table **3**)  Top unique differentially expressed genes upregulated in lesional skin compared with those in non-lesional skin when ranked according to log2-fold-change in (a) original dataset, (b) predicted dataset with 30 % observability, and (c) sparse known-value (checkpoint) dataset without prediction at 30 % observabilitySymbolATP12ASONSERPINB3SFNKIAA0368CCNE1

Genes (8): GDA, KYNU, RNASE7, S100A12, SERPINB3, SERPINB4, TCN1, VNN1
Column: 12859_2016_Article_1106.nxml--Checkpoint_dataset_60

Genes (6): ATP12A, KYNU, S100A12, S100A7A, SERPINB4, TMPRSS11D
Column: 12859_2016_Article_1106.nxml--Recovered_dataset_30

Genes (6): ATP12A, CCNE1, ECPAS, SERPINB3, SFN, SON
Column: 12859_2016_Article_1106.nxml--Checkpoint_dataset_30

Paper: PMC4912738
